Paper: PMC4407272 (part 6 of 7)
Gene lists read by software from the paper's tables and supplementary files (Rummagene). Names were converted to human gene symbols, whatever the organism studied; row order is not kept.

Column: elife06857s003.xlsx-BRG1_30kb-bound_Up-List-Ensembl_gene_id
Genes (828): AADAC, AANAT, ABCA12, ABHD8, ABI3BP, ACOT11, ACTA2, ACTBL2, ACTG2, ADAMTS1, ADCY5, ADGRF5, ADGRG3, ADRB1, AGBL3, AIRIM, AKNA, AKT1S1, ALCAM, ALDH18A1, ALDH5A1, ALOXE3, ALPK2, ALPK3, AMN, AMOTL2, AMPD2, AMY2B, ANGPTL4, ANGPTL6, ANKAR, ANKDD1B, ANKRD1, ANKRD2, ANKRD29, ANKRD33B, ANKRD55, ANKS3, ANXA1, AQP11, AQP7, ARAP2, ARF4, ARHGAP1, ARHGAP20, ARID5A, ARK2N, ARL1, ARL2BP, ARL4A, ARL5C, ARRDC3, ATCAY, ATF3, ATOH7, AVIL, AXDND1, B3GALT5, B3GAT2, B3GNT5, BCAR1, BCL9, BCL9L, BDKRB2, BEND6, BEST3, BFSP1, BHMT, BICRA, BRF2, BROX, BTN1A1, C11orf24, C11orf42, C11orf68, C12orf71, C19orf25, C19orf33, C19orf38, C1orf122, C1orf146, C1orf162, C20orf204, C3orf52, C5AR1, C7, C7orf25, CABP7, CACNB4, CALCR, CALHM3, CAPN12, CAPNS2, CASS4, CATSPER3, CCDC125, CCDC54, CCDC73, CCDC81, CCDC86, CCL13, CCL20, CCN1, CCN2, CCN6, CD101, CD247, CD28, CD300LB, CD36, CDC26, CDCP1, CDCP2, CDH23, CDK14, CDK15, CDK5R1, CDK6, CDK7, CDKL1, CDKL4, CDR2, CENPV, CEP41, CFAP251, CFAP44, CFL2, CGA, CITED2, CLDN1, CLIP2, CLIP4, CMTM3, CNGA1, CNN1, CNR1, COL11A1, COL16A1, COL1A1, COLEC11, COX20, CPA5, CPLANE2, CRB2, CREB3, CREB5, CRYAA, CRYBG2, CSF1R, CSRNP1, CSRNP3, CSTA, CTNNAL1, CXCL10, CXCL2, CXCL3, CXCL8, CXCR6, CYBRD1, DACT1, DCAF13, DCLK1, DDR1, DEUP1, DHDDS, DHX34, DHX37, DIO1, DISP3, DLGAP4, DMP1, DMRT1, DNAH17, DNAJB4, DNAJC1, DNAJC12, DOT1L, DPH5, DPP6, DRC10, DTWD1, DUSP8, DYDC2, DYNLRB1, DYNLT2, DYSF, EBLN1, EDIL3, EDN1, EEF1B2, EFCAB13, EFCAB3, EFNB2, EGFR, EID3, EIF2AK3, EIF5AL1, ELF3, ENKUR, ENPP4, EPCAM, EPHA2, EPHX3, EPHX4, EPS8L2, EPSTI1, ERF, ERICH6B, F2RL1, F5, FABP3, FABP6, FAM107A, FAM171A1, FAM171B, FAM186A, FAM194C, FAM222A, FAM32A, FAT4, FBLL1, FBXW12, FES, FGD3, FGF1, FGF7, FGG, FHDC1, FHL3, FILIP1L, FIZ1, FKBP6, FLRT3, FOSB, FOXD1, FRAS1, FRZB, FTCD, FURIN, FUT3, FXYD4, FYB2, FZD2, GABRB2, GAD1, GADD45A, GADD45B, GAR1, GARIN1A, GARIN1B, GAS2, GATM, GBA3, GBP1, GBP2, GBP6, GBX2, GDNF, GFI1, GJB5, GLI3, GLIPR1L2, GLIS2, GLRX2, GNG11, GOLGA3, GOLGA7B, GOSR2, GPER1, GPR176, GPRC5A, GPX5, GRIA4, GRIN2C, GRK2, GRK7, GRM7, GSG1L, H2AJ, HBB, HBEGF, HCAR3, HCN1, HEMK2, HGD, HHLA1, HMGCS2, HMOX1, HNF4A, HOMER2, HOXB6, HOXD12, HPS1, HS1BP3, HSPA2, HSPH1, HTN1, HTR1B, HTR3B, HTRA4, IAH1, ID1, ID2, ID3, ID4, IFI44L, IFRD1, IFRD2, IGDCC3, IGFL4, IGSF6, IKZF3, IL12RB2, IL18BP, IL24, IL32, IL6, IL7R, INPP5K, INSL4, INSM1, IPCEF1, IRS1, ITGAD, ITPRID1, JAM2, JCHAIN, JUN, JUND, KAZALD1, KCNIP1, KCNK12, KCNN4, KCNS1, KCNV2, KCTD12, KCTD13, KCTD14, KDELR3, KDM2A, KIAA1614, KIAA1755, KIF26B, KLB, KLF10, KLF17, KLF5, KLHDC3, KLHL21, KLHL31, KLRD1, KPNA4, KRT39, KRTAP19-1, KRTAP2-1, KRTAP2-3, KRTAP3-3, KRTCAP3, KSR2, KXD1, LACTB2, LAG3, LAMC2, LAMTOR1, LAT, LCE2A, LCP1, LDHAL6A, LEF1, LGI1, LHB, LIF, LINGO2, LIPH, LMO7, LOX, LOXL2, LRP5, LRRC36, LRRC37A3, LRRD1, LRRN3, LSM7, LUM, LURAP1L, LYPD1, LYPD5, LYSMD3, LYZ, MAB21L4, MAFK, MAK16, MALT1, MAMDC2, MAML1, MAOA, MAP1S, MAP2, MAP2K3, MAP2K7, MAP3K8, MAPKAP1, MARCHF4, MARCHF8, MATN4, MB21D2, MBOAT4, MECOM, MED10, MED16, MED8, MEGF11, METTL27, METTL5, MFSD2B, MGARP, MINAR1, MKRN3, MLNR, MMADHC, MMP10, MMP20, MOG, MPZL3, MRAP, MS4A4A, MTARC1, MTHFD2L, MTMR11, MTMR7, MTSS1, MTUS2, MUC7, MYADM, MYL12B, MYO18B, NAA50, NAA60, NADK2, NAT9, NBPF1, NCF4, NCR3LG1, NCS1, NEK3, NEK5, NETO1, NFAM1, NFATC2, NHLH1, NHS, NKAIN1, NKD1, NKIRAS2, NLRC4, NME2, NMNAT3, NOCT, NOG, NOL8, NOP16, NPAS3, NPNT, NR0B1, NR1H2, NR1I3, NR2C2AP, NR4A2, NR5A1, NREP, NRXN3, NSMF, NTMT2, NTN4, NTNG1, NTRK3, NUAK2, NUGGC, NUS1, OC90, OCIAD2, OLFML3, OR1J1, OR2H1, OSMR, OTOA, OTOGL, OVOL2, OVOL3, OXCT1, P3H2, PACRGL, PAPOLB, PAQR5, PAQR9, PARD3B, PARD6B, PCBD1, PCBD2, PCF11, PDCD2, PDE1A, PDGFB, PDGFC, PDGFRB, PDLIM5, PDRG1, PDXK, PDZD2, PES1, PEX5L, PHKA2, PHLDB2, PI3, PID1, PIK3R2, PIM1, PIP5K1C, PKD2L2, PKHD1, PLA2G10, PLA2G4C, PLAC8L1, PLAC9, PLAU, PLCXD3, PLD6, PLEK, PLEK2, PLEKHJ1, PLIN1, PLN, PLPP5, PNRC2, POPDC2, PP2D1, PPP1R15A, PPP1R1C, PPP1R42, PPP2R1A, PRICKLE1, PRICKLE2, PRKAB1, PROZ, PRR14, PRR16, PRSS12, PRSS23, PSTK, PTAFR, PTCH1, PTCH2, PTCHD3, PTGER4, PTGR2, PTPA, PTPDC1, PTPRB, PTPRR, PTPRZ1, PTX3, QRFPR, QRICH2, RAB19, RABEPK, RABGGTB, RAD21L1, RAG1, RAG2, RALYL, RASGRP1, RASSF1, RAVER1, RBM34, RBMS2, RBMS3, RBP1, RBP2, RCAN1, RCSD1, RETREG1, RFFL, RFTN2, RHOB, RHOC, RIPOR2, RIPPLY3, RLN1, RND3, RNF133, RNF152, RNF43, RPIA, RPL21, RRAGB, RRP12, RSPH4A, RTN4, RTP3, RUNX1, S100A10, S100A11, S1PR1, SACK1C, SAMD4A, SCHIP1, SCN1A, SCN9A, SCUBE1, SDR42E1, SELENOP, SEMA3B, SERP1, SERPINA12, SERPINB7, SERPIND1, SERPINE1, SERPINH1, SERTAD1, SERTAD3, SESN2, SET, SF3B5, SFN, SGCZ, SH3TC2, SI, SKAP1, SKIL, SLA2, SLAIN2, SLC15A3, SLC16A1, SLC17A5, SLC1A5, SLC22A5, SLC23A1, SLC24A3, SLC25A18, SLC25A20, SLC25A34, SLC26A3, SLC28A2, SLC29A3, SLC2A8, SLC2A9, SLC35F1, SLC36A1, SLC38A1, SLC43A1, SLC45A3, SLC4A4, SLC7A8, SLC8A2, SLIT2, SLITRK6, SMAD6, SMCO3, SMG9, SMIM45, SMOX, SMURF2, SMYD5, SNAPC1, SNPH, SNRNP27, SNTG2, SNTN, SNX15, SOCS2, SPACA6, SPAG6, SPATA2, SPATA33, SPDYA, SPINT2, SPMIP3, SPRY4, SPTBN5, SRF, SRM, SRRM5, STAC3, STK40, STMN4, STOML3, SUMO4, SUSD1, SUSD5, SV2B, SWI5, SYDE2, SYK, SYNM, SYT15, TAF13, TAF7, TAPBP, TBC1D13, TBC1D4, TCAIM, TCEAL1, TCF21, TCIM, TEDDM1, TEK, TES, TFAP2E, TFEC, TGFBI, THOC6, TICAM2, TLDC2, TLL2, TLR6, TM4SF18, TMED6, TMEM108, TMEM144, TMEM184B, TMEM229A, TMEM243, TMEM25, TMEM39A, TMEM91, TMPRSS9, TMTC1, TNC, TNFAIP6, TNFSF18, TNIP3, TNS4, TOLLIP, TOR1AIP2, TOX, TP63, TPK1, TPRG1L, TRAF1, TRAF3IP3, TREH, TRIB1, TRIM7, TRMT10B, TRNT1, TRPM8, TSC22D1, TSC22D2, TSGA10, TSPAN12, TSSK6, TXNRD1, UBE2D1, UBE2D4, UBE3D, UBXN10, UNC5C, UNC80, URM1, USP44, USP50, VEGFC, VSNL1, VTCN1, VWA3A, VWDE, WDR87, WDR89, WNT10A, WNT16, WWC1, XDH, XKR6, YAE1, YDJC, YES1, ZBBX, ZBED8, ZBTB26, ZBTB49, ZBTB5, ZC3H7B, ZFAND2A, ZFP28, ZFP69B, ZNF121, ZNF136, ZNF140, ZNF146, ZNF165, ZNF181, ZNF185, ZNF20, ZNF212, ZNF215, ZNF248, ZNF263, ZNF284, ZNF300, ZNF385B, ZNF45, ZNF471, ZNF473, ZNF474, ZNF526, ZNF527, ZNF546, ZNF557, ZNF562, ZNF565, ZNF567, ZNF570, ZNF582, ZNF583, ZNF699, ZNF708, ZNF717, ZNF718, ZNF766, ZNF783, ZNF786, ZNF79, ZNF813, ZNF850, ZNF875, ZPR1, ZXDA, ZYX

Column: elife06857s003.xlsx-BRG1_30kb-bound_Up-List-Gene_name
Genes (837): AADAC, AANAT, ABCA12, ABHD8, ABI3BP, ACOT11, ACTA2, ACTBL2, ACTG2, ADAMTS1, ADCY5, ADGRF5, ADGRG3, ADRB1, AGBL3, AIRIM, AKNA, AKT1S1, ALCAM, ALDH18A1, ALDH5A1, ALOXE3, ALPK2, ALPK3, AMN, AMOTL2, AMPD2, AMY2B, ANGPTL4, ANGPTL6, ANKAR, ANKDD1B, ANKRD1, ANKRD2, ANKRD29, ANKRD33B, ANKRD55, ANKS3, ANXA1, AQP11, AQP7, ARAP2, ARF4, ARHGAP1, ARHGAP20, ARID5A, ARK2N, ARL1, ARL2BP, ARL4A, ARL5C, ARRDC3, ATCAY, ATF3, ATOH7, AVIL, AXDND1, B3GALT5, B3GAT2, B3GNT5, BCAR1, BCL9, BCL9L, BDKRB2, BEND6, BEST3, BFSP1, BHLHE40, BHMT, BICRA, BRF2, BROX, BTN1A1, C11orf24, C11orf42, C11orf68, C12orf71, C19orf25, C19orf33, C19orf38, C1orf122, C1orf146, C1orf162, C20orf204, C3orf52, C5AR1, C7, C7orf25, CABP7, CACNB4, CALCR, CALHM3, CAPN12, CAPNS2, CASS4, CATSPER3, CCDC125, CCDC39, CCDC54, CCDC73, CCDC81, CCDC86, CCL13, CCL20, CCN1, CCN2, CCN6, CD101, CD247, CD28, CD300LB, CD36, CDC26, CDCP1, CDCP2, CDH23, CDK14, CDK15, CDK5R1, CDK6, CDK7, CDKL1, CDKL4, CDR2, CENPV, CEP41, CFAP251, CFAP44, CFL2, CGA, CITED2, CLDN1, CLIP2, CLIP4, CMTM3, CNGA1, CNN1, CNR1, COL11A1, COL16A1, COL1A1, COLEC11, COX20, CPA5, CPLANE2, CRB2, CREB3, CREB5, CRYAA, CRYBG2, CSF1R, CSRNP1, CSRNP3, CSTA, CTNNAL1, CXCL10, CXCL2, CXCL3, CXCL8, CXCR6, CYBRD1, DACT1, DCAF13, DCLK1, DDR1, DEUP1, DHDDS, DHX34, DHX37, DIO1, DISP3, DLGAP4, DMP1, DMRT1, DNAH17, DNAJB4, DNAJC1, DNAJC12, DOT1L, DPH5, DPP6, DRC10, DTWD1, DUSP8, DYDC2, DYNLRB1, DYNLT2, DYSF, EBLN1, EDIL3, EDN1, EEF1B2, EFCAB13, EFCAB3, EFNB2, EGFR, EID3, EIF2AK3, EIF5AL1, ELF3, ENKUR, ENPP4, EPCAM, EPHA2, EPHX3, EPHX4, EPS8L2, EPSTI1, ERF, ERICH6B, F2RL1, F5, FABP3, FABP6, FAM107A, FAM171A1, FAM171B, FAM186A, FAM194C, FAM222A, FAM32A, FAT4, FBLL1, FBXW12, FDX2, FES, FGD3, FGF1, FGF7, FGG, FHDC1, FHL3, FILIP1L, FIZ1, FKBP6, FLRT3, FOSB, FOXD1, FRAS1, FRZB, FTCD, FURIN, FUT3, FXYD4, FYB2, FZD2, GABRB2, GAD1, GADD45A, GADD45B, GAR1, GARIN1A, GARIN1B, GAS2, GATM, GBA3, GBP1, GBP2, GBP6, GBX2, GDNF, GFI1, GJB5, GLI3, GLIPR1L2, GLIS2, GLRX2, GNG11, GOLGA3, GOLGA7B, GOSR2, GPER1, GPR176, GPR179, GPRC5A, GPX5, GRIA4, GRIN2C, GRK2, GRK7, GRM7, GSG1L, H2AJ, H4C5, HBB, HBEGF, HCAR3, HCN1, HEMK2, HGD, HHLA1, HMGCS2, HMOX1, HNF4A, HOMER2, HOXB6, HOXB7, HOXD12, HPS1, HS1BP3, HSPA2, HSPH1, HTN1, HTR1B, HTR3B, HTRA4, IAH1, ID1, ID2, ID3, ID4, IFI44L, IFRD1, IFRD2, IGDCC3, IGFL4, IGSF6, IKZF3, IL12RB2, IL18BP, IL24, IL32, IL6, IL7R, INPP5K, INSL4, INSM1, IPCEF1, IRS1, ITGAD, ITPRID1, JAM2, JCHAIN, JUN, JUND, KAZALD1, KCNIP1, KCNK12, KCNN4, KCNS1, KCNV2, KCTD12, KCTD13, KCTD14, KDELR3, KDM2A, KIAA1614, KIAA1755, KIF26B, KLB, KLF10, KLF17, KLF5, KLHDC3, KLHL21, KLHL31, KLRD1, KPNA4, KRT39, KRTAP19-1, KRTAP2-1, KRTAP2-3, KRTAP3-3, KRTCAP3, KSR2, KXD1, LACTB2, LAG3, LAMC2, LAMTOR1, LAT, LCE2A, LCP1, LDHAL6A, LEF1, LGI1, LHB, LIF, LINGO2, LIPH, LMO7, LOX, LOXL2, LRP5, LRRC36, LRRC37A3, LRRD1, LRRN3, LSM7, LUM, LURAP1L, LYPD1, LYPD5, LYSMD3, LYZ, MAB21L4, MAFK, MAK16, MALT1, MAMDC2, MAML1, MAOA, MAP1S, MAP2, MAP2K3, MAP2K7, MAP3K8, MAPKAP1, MARCHF4, MARCHF8, MATN4, MB21D2, MBOAT4, MECOM, MED10, MED16, MED8, MEGF11, METTL27, METTL5, MFSD2B, MGARP, MINAR1, MKRN3, MLNR, MMADHC, MMP10, MMP20, MOG, MPZL3, MRAP, MS4A4A, MTARC1, MTHFD2L, MTMR11, MTMR7, MTSS1, MTUS2, MUC7, MYADM, MYL12B, MYO18B, NAA50, NAA60, NADK2, NAT9, NBPF1, NCF4, NCR3LG1, NCS1, NEK3, NEK5, NETO1, NFAM1, NFATC2, NHLH1, NHS, NKAIN1, NKD1, NKIRAS2, NLRC4, NME1-NME2, NMNAT3, NOCT, NOG, NOL8, NOP16, NPAS3, NPNT, NR0B1, NR1H2, NR1I3, NR2C2AP, NR4A2, NR5A1, NREP, NRXN3, NSMF, NTMT2, NTN4, NTNG1, NTRK3, NUAK2, NUGGC, NUS1, OC90, OCIAD2, OLFML3, OR1J1, OR2H1, OSMR, OTOA, OTOGL, OVOL2, OVOL3, OXCT1, P3H2, PACRGL, PAPOLB, PAQR5, PAQR9, PARD3B, PARD6B, PCBD1, PCBD2, PCF11, PDCD2, PDE1A, PDGFB, PDGFC, PDGFRB, PDLIM5, PDRG1, PDXK, PDZD2, PES1, PEX5L, PHKA2, PHLDB2, PI3, PID1, PIK3R2, PIM1, PIP5K1C, PKD2L2, PKHD1, PLA2G10, PLA2G4C, PLAC8L1, PLAC9, PLAU, PLCXD3, PLD6, PLEK, PLEK2, PLEKHJ1, PLIN1, PLN, PLPP5, PNRC2, POPDC2, PP2D1, PPP1R15A, PPP1R1C, PPP1R42, PPP2R1A, PRICKLE1, PRICKLE2, PRKAB1, PROZ, PRR14, PRR16, PRSS12, PRSS23, PSTK, PTAFR, PTCH1, PTCH2, PTCHD3, PTGER4, PTGR2, PTPA, PTPDC1, PTPRB, PTPRR, PTPRZ1, PTX3, QRFPR, QRICH2, RAB19, RABEPK, RABGGTB, RAD21L1, RAG1, RAG2, RALYL, RASGRP1, RASSF1, RAVER1, RBM34, RBMS2, RBMS3, RBP1, RBP2, RCAN1, RCSD1, RETREG1, RFFL, RFTN2, RHOB, RHOC, RIPOR2, RIPPLY3, RLN1, RND3, RNF133, RNF152, RNF43, RPIA, RPL21, RRAGB, RRP12, RSPH4A, RTN4, RTP3, RUNX1, S100A10, S100A11, S1PR1, SACK1C, SAMD4A, SCHIP1, SCN1A, SCN9A, SCUBE1, SDR42E1, SELENOP, SEMA3B, SERP1, SERPINA12, SERPINB7, SERPIND1, SERPINE1, SERPINH1, SERTAD1, SERTAD3, SESN2, SET, SF3B5, SFN, SGCZ, SH3TC2, SI, SKAP1, SKIL, SLA2, SLAIN2, SLC15A3, SLC16A1, SLC17A5, SLC1A5, SLC22A5, SLC23A1, SLC24A3, SLC25A18, SLC25A20, SLC25A34, SLC26A3, SLC28A2, SLC29A3, SLC2A8, SLC2A9, SLC35F1, SLC36A1, SLC38A1, SLC43A1, SLC45A3, SLC4A4, SLC7A8, SLC8A2, SLIT2, SLITRK6, SMAD6, SMCO3, SMG9, SMIM45, SMOX, SMURF2, SMYD5, SNAPC1, SNPH, SNRNP27, SNTG2, SNTN, SNX15, SOCS2, SPACA6, SPAG6, SPATA2, SPATA33, SPDYA, SPINT2, SPMIP3, SPRY4, SPTBN5, SRD5A2, SRF, SRM, SRRM5, STAC3, STK40, STMN4, STOML3, SUMO4, SUSD1, SUSD5, SV2B, SWI5, SYDE2, SYK, SYNM, SYT15, TAF13, TAF7, TAPBP, TBC1D13, TBC1D4, TCAIM, TCEAL1, TCF21, TCIM, TEDDM1, TEK, TES, TFAP2E, TFEC, TGFBI, THOC6, TICAM2, TLDC2, TLL2, TLR6, TM4SF18, TMED6, TMEM108, TMEM144, TMEM184B, TMEM229A, TMEM243, TMEM25, TMEM39A, TMEM91, TMPRSS9, TMTC1, TNC, TNFAIP6, TNFSF18, TNIP3, TNS4, TOLLIP, TOR1AIP2, TOX, TP63, TPK1, TPRG1L, TRAF1, TRAF3IP3, TREH, TRIB1, TRIM7, TRMT10B, TRNT1, TRPM8, TSC22D1, TSC22D2, TSGA10, TSPAN12, TSSK6, TXNIP, TXNRD1, UBE2D1, UBE2D4, UBE3D, UBXN10, UNC5C, UNC80, URM1, USP44, USP50, VEGFC, VSNL1, VTCN1, VWA3A, VWDE, WDR87, WDR89, WNT10A, WNT16, WWC1, XDH, XKR6, YAE1, YDJC, YES1, ZBBX, ZBED8, ZBTB26, ZBTB49, ZBTB5, ZC3H7B, ZFAND2A, ZFP28, ZFP69B, ZNF121, ZNF136, ZNF140, ZNF146, ZNF165, ZNF181, ZNF185, ZNF20, ZNF212, ZNF215, ZNF248, ZNF263, ZNF284, ZNF300, ZNF385B, ZNF45, ZNF471, ZNF473, ZNF474, ZNF488, ZNF526, ZNF527, ZNF546, ZNF557, ZNF562, ZNF565, ZNF567, ZNF570, ZNF582, ZNF583, ZNF699, ZNF708, ZNF717, ZNF718, ZNF766, ZNF783, ZNF786, ZNF79, ZNF813, ZNF850, ZNF875, ZPR1, ZXDA, ZYX

Column: elife06857s004.xlsx-MAREs_AnnotGenes-List-Ensembl_gene_id
Caption: 2015, pigmentation, cell cycle, apoptosis, and DNA damage response (Figure 6—figure supplement 1A, and **Supplementary file 4**)  Excel spread sheet of genes associated with BRG1 and MITF co-occupied sites or MARES along with their gene ontology.DOI: http://dx.doi.org/10.7554/eLife.06857.022
Genes (1074): ABCA10, ABCA8, ABCD3, ABHD12, ABHD12B, ABI1, ABL2, ABTB2, ACKR1, ACP7, ACTBL2, ACYP2, ADAM12, ADAM23, ADAM30, ADAMTS17, ADAMTS3, ADCY9, ADGRD1, ADGRF5, ADGRL3, ADI1, ADO, ADSL, AFF1, AGAP1, AGBL4, AGO4, AGPAT4, AGR3, AGTR1, AHR, AIF1L, AK2, AK5, AKAP6, AKAP7, AKNAD1, ALCAM, ALDH7A1, ALDH8A1, AMN1, AMOTL1, ANAPC5, ANGPT2, ANGPTL7, ANKRD28, ANKRD46, ANKS1A, ANKS1B, ANP32B, ANTXR1, ANXA1, ANXA4, ANXA5, AOC1, AOPEP, AP1S3, APBB2, APH1B, APPBP2, APPL2, AQP11, ARFGAP3, ARHGAP18, ARHGAP31, ARHGAP35, ARHGAP42, ARHGEF11, ARHGEF26, ARHGEF7, ARID5B, ARK2N, ARL4A, ARMC2, ARMC3, ARMC9, ARNT2, ARPC1B, ASAP1, ASAP2, ASB11, ASB9, ASH2L, ASPNAT, ATE1, ATF7IP, ATG13, ATG14, ATIC, ATL1, ATM, ATOX1, ATP1B3, ATP2A2, ATP5MC2, ATP6V0A4, ATP8B2, AZIN1, B3GALT1, B3GALT2, B3GNT2, B4GALT5, BACH2, BASP1, BAZ1A, BBS5, BCAR3, BCAS1, BCKDHB, BCL2A1, BEND3, BFSP1, BICD1, BICRA, BMF, BMP2K, BNC2, BNIP3L, BPTF, BRCA1, BRD8, BSPRY, BTBD3, BTD, BTF3L4, C10orf90, C12orf42, C12orf76, C1orf116, C1orf198, C21orf91, C5orf15, C5orf22, C5orf46, C6orf118, C9orf85, CA14, CADM1, CADPS, CALD1, CALN1, CAMTA1, CAP1, CAPN3, CAPNS2, CASQ2, CAV1, CBLB, CBLN4, CBR4, CC2D2A, CCDC171, CCDC50, CCDC71L, CCDC83, CCN3, CCSER2, CD180, CD200, CD28, CD36, CD44, CD9, CDADC1, CDC42EP3, CDC7, CDH1, CDH12, CDH19, CDH23, CDH5, CDK5R1, CDK5RAP2, CDK5RAP3, CDKAL1, CDRT4, CDYL, CELF2, CENPC, CEP135, CEP350, CEP68, CFAP20DC, CFAP410, CGGBP1, CGN, CHAC2, CHCHD3, CHCT1, CHD6, CHGA, CHI3L2, CHST11, CHSY1, CHSY3, CIMIP1, CINP, CIT, CITED1, CLASP2, CLDN22, CLIP1, CLIP4, CLTRN, CLXN, CNBD1, CNEP1R1, COL12A1, COL28A1, COL4A1, COL6A3, COMT, COQ5, CORO1C, CPM, CPNE5, CPVL, CRISPLD1, CROCC, CRYGN, CSNK1G3, CSRP2, CSTPP1, CTBP2, CTH, CTHRC1, CTLA4, CTNNAL1, CTNNB1, CTNND1, CTTNBP2, CTXN3, CUBN, CXCL8, CYB561, CYP27A1, CYTH3, DAB2, DAG1, DAPK1, DAPL1, DCAF4L2, DCLK2, DCLRE1C, DCPS, DCT, DDX18, DDX4, DGLUCY, DHX29, DIPK1A, DISC1, DISP1, DKK3, DLC1, DLGAP1, DNAAF9, DNAJA4, DNAJB1, DNAJB6, DNAJC19, DOCK7, DOK1, DOK5, DPYSL3, DRC9, DSTYK, DTNB, DTNBP1, DUSP10, DUSP6, DYNC1LI2, DYNLL1, DYNLRB2, DYRK1A, E2F7, ECHDC1, ECHDC3, EDEM3, EDNRB, EEA1, EEF1A1, EEF1E1, EEFSEC, EEIG1, EFCAB5, EFNA5, EGLN3, EID1, EIF2B2, EIF3E, EIF5B, ELOVL5, ENAH, ENC1, ENKUR, ENOPH1, EOMES, EPB41, EPHA7, EPS15, EPS8, EQTN, ERBB3, ERC1, ERRFI1, ESRP1, ESRRG, ETNK1, ETS1, ETV1, ETV5, EVA1C, EXOC2, EXOSC10, EXTL3, FABP5, FABP7, FAHD2A, FAM117B, FAM133B, FAM161A, FAM20B, FAM222B, FAM228A, FAM25A, FAM3C, FAM53B, FAM76B, FAM91A1, FAR2, FARP2, FARSB, FAT2, FAT3, FAXC, FAXDC2, FBH1, FBXL4, FBXO11, FBXO16, FBXO32, FBXO7, FCGR2A, FCRLA, FDFT1, FERD3L, FEZ1, FGD4, FGF1, FGFBP2, FGL1, FHIT, FHL2, FIG4, FIS1, FKBP1A, FMN1, FNBP1, FNTA, FOXC1, FOXN2, FOXN3, FOXP1, FREM2, FRG1, FRMD5, FRMD6, FRYL, FSCB, FSD1L, FSHR, FTMT, FYN, GAB1, GAB2, GABRG3, GADD45A, GALC, GALK2, GAS1, GAS2L3, GAS7, GCNT2, GDAP2, GDPD4, GFOD1, GFPT1, GFRA3, GJA3, GJC1, GJC3, GLIS3, GMPR, GNA14, GNG2, GNRH1, GPAT4, GPBP1, GPCPD1, GPHN, GPM6B, GRAMD2B, GRB10, GRB14, GRIK2, GRM1, GSDMC, GSG1, GSK3B, GSN, GSTA3, GSTA4, GSTO1, GTF2F2, GYG2, H2AJ, H2BC15, HAAO, HABP4, HACL2, HADH, HAUS6, HBP1, HBS1L, HDAC8, HDGFL1, HES1, HIBADH, HIVEP2, HMCN1, HMGA2, HMGCR, HNMT, HP1BP3, HPS1, HPS5, HSP90AA1, HSPA9, HYDIN, IBTK, ID2, IER3, IER5, IER5L, IFI16, IFIT2, IFT81, IFT88, IGFBP3, IGSF11, IGSF6, IL16, IL17D, IL1RAP, IL6, ILKAP, IMMP2L, INCENP, INPP4B, INPP5F, INSC, INTS13, IP6K2, IPO5, IPO8, IQGAP1, IRF2BPL, IRF4, IRS2, ISX, ITGAM, ITGB6, JARID2, KANK1, KAT2B, KATNIP, KBTBD3, KCMF1, KCNAB2, KCNC2, KCNIP2, KCNS1, KCNS3, KCNU1, KCNV2, KCTD12, KCTD14, KCTD3, KDM4C, KDM5D, KDR, KHDRBS3, KIAA1328, KIAA2013, KIF21A, KIF23, KIF3C, KIF6, KIRREL1, KIT, KLF12, KLF4, KLF5, KLF7, KLF9, KLHL14, KLHL24, KLHL25, KLHL28, KLHL29, KLHL31, KLHL38, KRR1, LAMA4, LAMC1, LAPTM5, LARGE1, LASP1, LDLRAD3, LEKR1, LGALS3, LHFPL2, LIMK2, LIMS1, LITAF, LMOD3, LNX2, LOXL4, LPGAT1, LPL, LPP, LRATD2, LRCH1, LRMDA, LRP2BP, LRRC30, LRRFIP2, LRTM2, LSM14A, LYPD5, LYRM2, LYRM9, LYST, LYZL1, MACROD2, MAGEB2, MAP2K2, MAP4, MAP4K4, MAPK1, MAPRE2, MBL2, MBNL1, MBNL2, MBP, MC3R, MCC, MCHR1, MDFIC, MDGA2, MED15, MED27, MEF2A, MEF2C, MFAP3L, MFSD6, MGST2, MIA, MICU1, MINAR1, MINPP1, MITF, MKRN1, MMACHC, MMP17, MMP20, MMP7, MMP8, MOCS2, MOGAT1, MOK, MORC3, MOSPD2, MRAP, MS4A13, MSGN1, MSH6, MSI2, MSN, MSRB2, MTCH2, MTHFD1L, MTMR11, MTURN, MUC15, MUTYH, MXI1, MYLIP, MYO10, MYO16, MYO18B, MYO1E, MYO3B, MYRIP, MYSM1, NAALADL2, NANS, NARS2, NAV2, NCAM1, NCF2, NDE1, NDUFB4, NEDD4L, NEDD9, NEK2, NEK7, NEK9, NELFCD, NFIA, NHLRC1, NHSL1, NID1, NLGN1, NLK, NME1-NME2, NOTCH2, NPAS3, NQO1, NR1D2, NRG3, NRP2, NRSN1, NSG1, NSMAF, NSMCE2, NT5DC3, NTM, OR4B1, OR5AU1, OR7A10, OSBPL9, P2RX7, P2RY1, P2RY6, PACSIN2, PADI2, PAG1, PAK2, PALMD, PANX1, PARD3, PARL, PCBP1, PCDH7, PCDHGC5, PCMT1, PDE4B, PDE4D, PDE4DIP, PDSS2, PDZRN3, PEG10, PEPD, PEX5L, PFKFB3, PFN2, PGCKA1, PGK1, PGM1, PGPEP1L, PGRMC2, PHACTR4, PHC2, PHF24, PHLPP1, PICALM, PIK3CG, PIK3R4, PKD1L1, PKHD1, PKIB, PKNOX2, PLA2G4A, PLAT, PLD1, PLEKHA2, PLEKHA5, PLEKHB1, PLEKHB2, PLEKHF2, PLEKHH1, PLP1, PLSCR5, PLXNC1, PMP2, POLR2M, POMT2, POU3F2, POU6F2, PP2D1, PPARGC1A, PPFIBP1, PPFIBP2, PPP1R21, PPP1R2B, PPP1R3A, PPP2R2B, PPP2R5A, PPP3CB, PPP4R1, PPP4R2, PRDM2, PREP, PREX1, PRKAR1A, PRKCB, PRKCE, PRMT2, PROM1, PRPF18, PRR16, PRR5L, PRRC1, PRRG4, PRSS23, PRUNE2, PSAP, PSMA5, PTPN1, PTPN13, PTPRA, PTPRD, PTPRJ, PTPRM, PTPRZ1, PTX3, PUM2, PUM3, PXDC1, PXK, QDPR, QKI, QPCT, QTRT2, RAB38, RAB5B, RABGAP1L, RAD1, RAD54B, RANBP9, RAP1GAP, RAPGEF1, RAPGEF2, RAPGEF5, RAPGEF6, RAPH1, RARB, RARRES1, RASA2, RASGRP3, RBFOX1, RBM43, RBM7, RBMS3, RBMXL1, RBPJ, RCAN1, RCBTB1, RDH11, RDX, RERE, RETREG1, RFPL2, RFX4, RGMB, RGS20, RHOBTB3, RHOJ, RIC8B, RIPK2, RNASE3, RND3, RNF13, RNF144A, RNF144B, RNF8, RNLS, ROBO1, ROBO2, ROPN1, RPA1, RPL41, RPP14, RPS10, RPS6KA2, RPS6KA3, RPS6KC1, RREB1, RSU1, RTN4, RTTN, RUNX1, RXRG, SAE1, SAMD13, SAMD4A, SAMHD1, SASH1, SAT1, SCARB1, SCARB2, SCCPDH, SCFD2, SCG2, SCG5, SCGN, SDCBP, SDHAF3, SEC11C, SEC63, SEMA3C, SEMA6A, SEMA6D, SERINC5, SERPINE2, SESN3, SETD4, SETX, SGCD, SGK1, SGK3, SGTB, SHOC1, SHQ1, SHROOM1, SHTN1, SIM2, SIPA1L2, SIRPA, SKIC8, SKOR1, SLAMF1, SLC14A2, SLC17A6, SLC1A2, SLC1A4, SLC22A16, SLC23A2, SLC24A2, SLC24A5, SLC25A13, SLC27A1, SLC2A8, SLC31A1, SLC37A3, SLC38A11, SLC39A11, SLC45A2, SLC46A2, SLC49A4, SLC4A7, SLC6A17, SLC7A2, SLC9C1, SLCO2B1, SLIT2, SMAD9, SMIM29, SMURF1, SNAI2, SNTB1, SNX10, SNX18, SNX30, SORBS1, SORBS2, SORCS1, SOX5, SOX6, SPARC, SPATA13, SPATA6, SPATS2L, SPECC1, SPINK8, SPMAP2L, SPMIP5, SPOCK1, SPOCK2, SPPL3, SPRED1, SPTBN1, SPTSSA, SRGAP1, SRPK2, SSH1, SSH2, SSMEM1, SSU72, SSX2IP, ST3GAL4, ST3GAL5, ST3GAL6, ST6GAL1, ST6GALNAC2, STAM, STARD13, STIM2, STK32B, STK39, STMN1, STRA8, STX18, STX6, STXBP1, STXBP6, SUCLG1, SUGCT, SYNE2, SYT14, SYTL2, TACC1, TAF4B, TANC1, TAOK3, TBC1D16, TBC1D22A, TBL1XR1, TBX2, TBX22, TCF7L2, TCFL5, TEAD1, TEKT3, TENT5A, TES, TEX14, TEX26, TEX47, TFAP2C, TGFBR1, TGFBR2, TGFBR3, TGFBRAP1, THAP2, THBS2, THOC1, TIAM1, TIAM2, TIMP3, TJP2, TLE1, TLNRD1, TM4SF20, TMC1, TMCC2, TMED10, TMEM128, TMEM139, TMEM161B, TMEM17, TMEM178B, TMEM181, TMEM242, TMEM26, TMEM38B, TMEM64, TMEM67, TMPRSS5, TMTC2, TNFAIP3, TNFRSF19, TNIK, TNKS, TNNT2, TNP1, TNS3, TOM1L1, TOM1L2, TOP2B, TPD52, TRAF3IP2, TRAF4, TRAK1, TRH, TRIB1, TRIB2, TRIM2, TRIM51, TRIM9, TRIO, TRMT11, TRNP1, TRUB1, TSN, TSPYL5, TTC23, TTLL4, TUBG1, TULP4, TYMS, TYR, TYRP1, TYW2, UBAC2, UBASH3B, UBE2H, UBL3, UBQLN1, URI1, USH2A, USP34, USP44, USP6NL, UTP20, UTP25, UTRN, VAPA, VASP, VAV3, VCF1, VDAC1, VGLL3, VGLL4, VPS53, VRK2, VWA3A, WBP1L, WDR1, WDR72, WIPF3, WLS, WT1, WWP1, WWP2, WWTR1, XRCC5, YAP1, ZBTB17, ZBTB18, ZBTB2, ZBTB20, ZBTB24, ZBTB3, ZC3H12C, ZC3H7A, ZC3H7B, ZCCHC10, ZCCHC9, ZFAT, ZFP36L1, ZFPM2, ZFYVE1, ZFYVE16, ZHX2, ZKSCAN1, ZMYND11, ZNF197, ZNF362, ZNF366, ZNF439, ZNF518B, ZNF536, ZNF608, ZNF622, ZNF644, ZNF697, ZNF704, ZNF717, ZNF827, ZZZ3
